Gene lists read by software from the paper's tables and supplementary files (Rummagene). Names were converted to human gene symbols, whatever the organism studied; row order is not kept.

Genes (6): NTM, FHIT, MAPT, PTPRG, LITAF, PLEKHH2
Column: ijms-25-06642.nxml-Table_2-Gene

Paper: PMC11203489
